Paper: PMC6326427
Source: Rummagene, which extracts columns of genes from supplementary tables. Genes are given as human symbols even where the study used another organism, and not in the table's order.

Column: pone.0209904.s004.docx-3-C1
Caption: The dataset of this study is available (**S4 File**)  Dataset.This file contains the dataset of the study.(DOCX)  Click here for additional data file
Genes (6): C2 C3 C4A C5 C6 C7
